Paper: PMC10077817 (part 1 of 2)
Gene lists read by software from the paper's tables and supplementary files (Rummagene). Names were converted to human gene symbols, whatever the organism studied; row order is not kept.

Column: main.nxml--Predicted_Target_Human_Protein; mmc6.xlsx-Prediction_Score_0_8-_12-Human_Protein_name
Caption: the top twelve high-degree proteins with a prediction threshold score ≥0.8 are listed in **Table 24**  Top Twelve High-degree Target Human Proteins for prediction score ≥0.8ATP2B2ATP2A1ADCY1A1CFATP2B1ATP4BCLCN3LATS1LASS2ABCC9GRPRMBD4
Genes (12): A1CF, ABCC9, ADCY1, ATP2A1, ATP2B1, ATP2B2, ATP4B, CERS2, CLCN3, GRPR, LATS1, MBD4

Column: mmc2.xlsx-Upto_12-146-Human_Protein
Caption: Multimedia component 2
Genes (145): AAAS, ABCC1, ABCG2, ACOT7, ACOT9, ACSL3, ADAM9, ADGRG6, ALDH3A2, ALDOA, ANKLE2, AP2M1, ARF4, ARL6IP5, ARPC1B, ATP1A1, ATP2A2, ATP2B1, ATP5F1A, AUP1, BET1, BUB3, CAD, CDKAL1, CERS2, CES1, CISD2, CLCC1, CLPTM1, CLTC, COPA, COPB2, CYB5A, CYP51A1, DARS1, DDOST, DDRGK1, DDX21, DDX39B, DHCR7, DHRS7, DPP9, ECE1, EIF2S1, EIF6, FADS2, FAF2, FKBP8, FNDC3A, FSCN1, GORASP2, GPAT4, GRAMD1A, HACD3, HADHA, HM13, IMMT, ITGB1, ITGB5, LGR4, LMNA, MAGT1, MBOAT7, MCM5, MYADM, NCEH1, NDC1, NETO2, OSMR, PIGO, PIGU, POR, PRMT1, PSMB5, PSMC1, PTGR1, PTPN1, RAB14, RAB1A, RAB1B, RAB2A, RAB35, RAB7A, RAB8A, RAB8B, RAC1, RCC2, RPL13, RPL18A, RPL21, RPL26, RPL30, RPL7, RPL7A, RPL9, RPN1, RPN2, RPS24, RPS3, RPS6, RPS9, SCARB1, SEC23A, SEC63, SLC12A2, SLC1A5, SLC25A3, SLC39A14, SLC4A2, SLC7A11, SMPD4, SMU1, SNAP47, SNRPD1, SOAT1, SPINT2, SRC, SREBF1, STIM2, STOM, STT3A, STT3B, TECR, TEX264, TFRC, TM9SF3, TM9SF4, TMEM131, TMEM205, TMEM214, TMEM33, TMEM43, TMTC3, TMX2, TOR1AIP1, TRAM1, UBXN8, UCHL1, UGGT1, VEZT, VPS26A, VRK2, WDR18, WDR72, YKT6

Column: mmc2.xlsx-Upto_8-541-Human_Protein
Caption: Multimedia component 2
Genes (538): AAAS, ABCC1, ABCC2, ABCC3, ABCC4, ABCG2, ACBD3, ACBD5, ACOT7, ACOT9, ACP1, ACSL3, ACSL4, ADAM17, ADAM9, ADCY9, ADGRG6, ADGRL2, AGPAT5, ALCAM, ALDH3A2, ALDOA, ALG1, AMFR, AMIGO2, ANGEL1, ANKLE2, ANKRD46, ANO10, ANO6, ANTXR1, AP2M1, APP, ARF1, ARF4, ARHGAP1, ARL1, ARL6IP5, ARL6IP6, ARL8B, ARPC1B, ASPH, ATAD5, ATF6, ATF6B, ATL1, ATP11C, ATP13A1, ATP13A3, ATP1A1, ATP2A2, ATP2B1, ATP5F1A, ATP5F1B, ATP6AP1, ATP6AP2, ATP6V0A1, ATP6V0A2, ATP6V1F, ATP7A, ATRN, AUP1, BAG6, BANF1, BCAP31, BET1, BET1L, BLZF1, BOP1, BTN3A3, BUB3, C1QBP, CA12, CAD, CAMLG, CANT1, CANX, CAPN2, CCDC47, CCT5, CCT6A, CDC42, CDIPT, CDK5RAP3, CDKAL1, CEMIP2, CERS2, CES1, CHP1, CISD1, CISD2, CKAP4, CLCC1, CLCN7, CLGN, CLPTM1, CLPTM1L, CLPX, CLTC, CNNM3, COPA, COPB1, COPB2, COPG1, COPG2, COTL1, COX15, CPD, CPNE1, CPT1A, CRIM1, CYB5A, CYB5B, CYBA, CYP4F11, CYP51A1, CYRIB, DAG1, DARS1, DBT, DCBLD2, DDB1, DDOST, DDRGK1, DDX21, DDX39B, DEGS1, DGKE, DHCR24, DHCR7, DHRS3, DHRS7, DLD, DNAJA1, DNAJB12, DNAJC1, DNAJC16, DNAJC7, DOCK7, DPP9, DPY19L1, DYNC1I2, EBP, ECE1, EIF2AK3, EIF2S1, EIF2S3, EIF6, EMC1, EMC2, EMC3, EMC7, EMC8, EMD, EPHA2, EPHX1, EPN2, ERGIC1, ERMP1, ESYT1, ETFA, FADS1, FADS2, FAF2, FAT1, FBL, FDFT1, FKBP8, FNDC3A, FNDC3B, FSCN1, FURIN, GAPDH, GBF1, GFM1, GHITM, GLG1, GOLGA3, GOPC, GORASP2, GOSR1, GOSR2, GPAA1, GPAT4, GPHRA, GPI, GPRC5C, GRAMD1A, GRAMD1B, HACD3, HADHA, HGS, HLA-A, HLA-C, HM13, HMOX2, HOOK3, HSD17B11, HSP90B1, IGF2R, IKBIP, IMMT, ISCA1, ITGA3, ITGA6, ITGB1, ITGB5, ITPR3, KDSR, KIAA0319L, KIRREL1, KTN1, LBR, LCLAT1, LDHB, LEMD3, LGR4, LMAN1, LMNA, LNPEP, LNPK, LPCAT3, LPCAT4, LPGAT1, LRIG3, LRP5, LRP6, LRRC57, LRRC59, LRRC8A, LRRC8C, LRRC8D, LSG1, MACO1, MAGT1, MBOAT7, MCM3, MCM5, MET, MGST1, MICAL2, MOSPD2, MPDU1, MPZL1, MTDH, MXRA7, MYADM, MYO6, MYOF, MYRF, NAT10, NBAS, NCEH1, NDC1, NDUFS1, NETO2, NLE1, NNT, NOL10, NOL9, NPC1, NPEPPS, NPLOC4, NUP155, NUP210, OCLN, OSBPL8, OSMR, OXA1L, P4HB, PAFAH1B1, PANX1, PARP16, PCDH9, PDIA3, PDIA4, PDXDC1, PDZD8, PFAS, PGM1, PGRMC2, PIGO, PIGS, PIGU, PIKFYVE, PIN1, PKMYT1, PLD3, PLRG1, PMPCB, PNPLA6, POLDIP2, PON2, POR, PPIB, PREB, PRMT1, PRMT5, PRR11, PSMB5, PSMC1, PSMD1, PSMD2, PTDSS1, PTGR1, PTPN1, PTPRJ, RAB11A, RAB13, RAB14, RAB1A, RAB1B, RAB21, RAB2A, RAB35, RAB5C, RAB7A, RAB8A, RAB8B, RABL3, RAC1, RACK1, RAP1A, RCC2, REEP4, REEP5, RER1, RETREG1, RETSAT, RFT1, RHBDD2, RHBDF2, RIC1, RINT1, RMDN3, RNF149, ROR1, RPL12, RPL13, RPL13A, RPL18A, RPL21, RPL23, RPL26, RPL27, RPL27A, RPL28, RPL3, RPL30, RPL35A, RPL36AL, RPL7, RPL7A, RPL8, RPL9, RPN1, RPN2, RPS11, RPS24, RPS27, RPS27L, RPS3, RPS6, RPS7, RPS9, RRBP1, SACM1L, SAR1A, SAR1B, SCAMP1, SCAMP3, SCAP, SCARB1, SCD, SCFD1, SDHA, SEC16A, SEC22B, SEC23A, SEC63, SELENOS, SEMA4C, SENP2, SERPINH1, SGPL1, SLC12A2, SLC12A4, SLC16A1, SLC1A5, SLC25A3, SLC25A4, SLC26A2, SLC27A2, SLC27A4, SLC2A1, SLC30A5, SLC30A6, SLC30A9, SLC33A1, SLC35A2, SLC35B2, SLC35F2, SLC35F6, SLC38A1, SLC38A2, SLC39A10, SLC39A14, SLC3A2, SLC4A2, SLC4A7, SLC6A6, SLC75A1, SLC7A11, SLC9A1, SMC2, SMPD4, SMU1, SNAP47, SNRPD1, SNX14, SNX19, SNX27, SOAT1, SORD, SPCS2, SPCS3, SPINT2, SPTLC1, SRC, SREBF1, SREBF2, SRPRA, SSR1, ST7, STBD1, STEAP3, STIM1, STIM2, STOM, STT3A, STT3B, STX18, STX5, STX8, SUN1, SUN2, SYNE2, TAPT1, TBK1, TBL2, TBL3, TCP1, TECR, TEX264, TFRC, THEM6, TIMM44, TM9SF2, TM9SF3, TM9SF4, TMCO1, TMED2, TMED8, TMEM106B, TMEM131, TMEM131L, TMEM160, TMEM201, TMEM205, TMEM209, TMEM214, TMEM230, TMEM245, TMEM263, TMEM33, TMEM38B, TMEM43, TMEM87A, TMTC3, TMX1, TMX2, TOR1AIP1, TOR1AIP2, TOR4A, TP53I11, TRAM1, TRAPPC8, TRIM13, TRIP11, TRPM4, TRPM7, TXNL1, TYW1, UBE2J1, UBE4A, UBL4A, UBXN4, UBXN8, UCHL1, UFSP2, UGGT1, UNC93B1, USP32, USP33, UTP15, VANGL1, VANGL2, VAPA, VAPB, VAT1, VDAC3, VEZT, VKORC1L1, VMA12, VMA21, VMA22, VMP1, VPS13A, VPS13B, VPS26A, VPS35, VRK2, WDR1, WDR18, WDR72, WFS1, WWOX, XPO1, XPOT, YIF1B, YIPF3, YIPF5, YKT6, YME1L1, ZDHHC13, ZDHHC3, ZFPL1, ZMPSTE24

Column: mmc2.xlsx-Upto_5-1204-Human_Protein
Caption: Multimedia component 2
Genes (1192): AAAS, ABCA3, ABCB9, ABCC1, ABCC2, ABCC3, ABCC4, ABCD3, ABCG2, ABHD12, ABHD13, ABHD2, ACACA, ACAD9, ACADVL, ACBD3, ACBD5, ACLY, ACOT13, ACOT7, ACOT9, ACP1, ACSL3, ACSL4, ACTR3, ADAM17, ADAM9, ADCY9, ADD3, ADGRG6, ADGRL2, ADH5, ADIPOR1, AGPAT1, AGPAT3, AGPAT4, AGPAT5, AGTRAP, AHCTF1, AHCY, AIFM1, AIP, AK4, AKR1B1, ALAS1, ALCAM, ALDH2, ALDH3A2, ALDOA, ALG1, ALG11, ALG3, ALG5, ALG6, ALG9, AMFR, AMIGO2, ANGEL1, ANKLE2, ANKRD46, ANO10, ANO6, ANTXR1, AP2M1, AP3M1, APBB2, APLP2, APP, APPL1, APPL2, ARCN1, AREL1, ARF1, ARF4, ARF5, ARF6, ARFGAP2, ARFGAP3, ARFGEF1, ARFGEF3, ARHGAP1, ARHGAP29, ARHGDIA, ARL1, ARL13B, ARL6IP5, ARL6IP6, ARL8B, ARPC1A, ARPC1B, ARPC4, ARSL, ARV1, ASIC1, ASPH, ATAD3A, ATAD5, ATF6, ATF6B, ATL1, ATL2, ATP11C, ATP13A1, ATP13A3, ATP1A1, ATP1B1, ATP1B3, ATP2A2, ATP2B1, ATP2B4, ATP2C1, ATP5F1A, ATP5F1B, ATP6AP1, ATP6AP2, ATP6V0A1, ATP6V0A2, ATP6V0C, ATP6V0D1, ATP6V1F, ATP7A, ATP9A, ATRN, AUP1, AXL, B2M, BAG2, BAG5, BAG6, BANF1, BAX, BBS2, BCAP31, BET1, BET1L, BIRC6, BLZF1, BNIP1, BOP1, BRI3BP, BSDC1, BSG, BTN3A2, BTN3A3, BUB3, C1QBP, C2CD2, C2CD2L, CA12, CABLES1, CACHD1, CAD, CALR, CALU, CAMLG, CANT1, CANX, CAPN2, CAPZB, CASK, CBR1, CCDC138, CCDC47, CCT3, CCT4, CCT5, CCT6A, CD44, CDC42, CDC42EP1, CDC42EP4, CDCA3, CDIPT, CDK5RAP2, CDK5RAP3, CDKAL1, CEMIP2, CEP131, CEP55, CERS2, CERS4, CERS5, CERS6, CES1, CHML, CHMP7, CHP1, CHTOP, CISD1, CISD2, CKAP4, CLCC1, CLCN7, CLGN, CLMN, CLN8, CLPTM1, CLPTM1L, CLPX, CLTC, CNIH4, CNNM3, CNNM4, CNST, CNTNAP1, COG2, COG6, COMT, COPA, COPB1, COPB2, COPG1, COPG2, COTL1, COX15, COX5B, CPD, CPNE1, CPNE3, CPNE8, CPOX, CPS1, CPT1A, CRIM1, CSNK1G3, CTDNEP1, CTDSP1, CTDSP2, CTNND1, CUL2, CXADR, CYB5A, CYB5B, CYBA, CYP4F11, CYP51A1, CYRIB, DAD1, DAG1, DARS1, DBT, DCAKD, DCBLD1, DCBLD2, DDB1, DDB2, DDOST, DDRGK1, DDX20, DDX21, DDX39B, DDX50, DDX54, DEGS1, DENND4B, DENND4C, DERL1, DERL2, DGKE, DHCR24, DHCR7, DHRS1, DHRS3, DHRS7, DHX57, DIMT1, DLD, DNAJA1, DNAJB12, DNAJB14, DNAJC1, DNAJC10, DNAJC11, DNAJC14, DNAJC16, DNAJC3, DNAJC7, DNMBP, DOCK6, DOCK7, DPP9, DPY19L1, DSG2, DST, DSTN, DYNC1I2, DYNLL1, EARS2, EBAG9, EBP, ECE1, ECHS1, EEF1A2, EFCAB3, EFNB1, EFNB2, EGFR, EI24, EIF2AK3, EIF2B5, EIF2S1, EIF2S3, EIF3B, EIF3L, EIF4A1, EIF4ENIF1, EIF6, ELOVL1, ELOVL4, ELOVL7, EMC1, EMC2, EMC3, EMC4, EMC6, EMC7, EMC8, EMC9, EMD, ENTR1, EPHA2, EPHA3, EPHA7, EPHB3, EPHX1, EPN2, ERBB2, ERGIC1, ERGIC2, ERGIC3, ERLIN1, ERLIN2, ERMP1, ERN1, ERO1A, ERP29, ERP44, ESYT1, ESYT2, ETFA, FA2H, FAAH, FADS1, FADS2, FAF2, FAM135A, FAM177A1, FAM234A, FAM91A1, FAR1, FASTKD2, FASTKD5, FAT1, FAU, FBL, FCSK, FDFT1, FKBP8, FLOT2, FLRT3, FLVCR1, FNDC3A, FNDC3B, FOXK1, FRAS1, FSCN1, FTSJ1, FURIN, FZD2, FZD3, FZD6, GABRA5, GANAB, GAPDH, GBA2, GBF1, GCC1, GCC2, GDI2, GFM1, GGCT, GGCX, GGT7, GHITM, GINM1, GJA1, GLE1, GLG1, GNAS, GOLGA2, GOLGA3, GOLGA4, GOLGA5, GOLGB1, GOLT1B, GOPC, GORASP2, GOSR1, GOSR2, GPAA1, GPAT4, GPHRA, GPI, GPRC5A, GPRC5C, GRAMD1A, GRAMD1B, GRAMD4, GRIPAP1, GRSF1, H2AC6, HACD2, HACD3, HACL2, HADHA, HADHB, HAUS1, HAUS5, HAUS6, HAX1, HERC5, HERPUD1, HGS, HLA-A, HLA-B, HLA-C, HM13, HMGCR, HMOX1, HMOX2, HOMER1, HOOK3, HSD17B11, HSD17B12, HSP90B1, HSPA1A, HSPA1B, HSPA4, HSPA4L, HSPA5, HSPA8, IBTK, IDE, IFIT1, IFIT2, IFNGR1, IGF2R, IKBIP, IL6ST, ILDR2, IMMT, IMPA1, INF2, IP6K1, ISCA1, ISOC1, ITCH, ITGA3, ITGA6, ITGAV, ITGB1, ITGB5, ITM2B, ITM2C, ITPR1, ITPR2, ITPR3, ITPRIP, JAG1, JAG2, JAK1, JAM3, JPH1, JUP, KCNB2, KCNN4, KCNQ5, KDSR, KIAA0319L, KIRREL1, KTN1, KYNU, LBR, LCLAT1, LDHA, LDHB, LEMD2, LEMD3, LGR4, LIFR, LLGL1, LMAN1, LMAN2, LMBR1, LMF2, LMNA, LMNB1, LNPEP, LNPK, LPCAT1, LPCAT2, LPCAT3, LPCAT4, LPGAT1, LRBA, LRIG3, LRP10, LRP5, LRP6, LRP8, LRPPRC, LRRC57, LRRC59, LRRC8A, LRRC8B, LRRC8C, LRRC8D, LRRC8E, LRWD1, LSG1, LTA4H, LYN, LYSMD3, MACO1, MACROH2A2, MAGT1, MARCKS, MARK2, MARK3, MBOAT2, MBOAT7, MCM3, MCM5, MCM7, MCU, MDFIC, MDH2, MET, MEX3A, MFGE8, MFSD8, MGST1, MGST3, MIA2, MIA3, MICAL2, MID1, MIF, MKS1, MLEC, MMGT1, MOSPD2, MPDU1, MPP7, MPZL1, MRC2, MRM3, MRPS11, MRPS17, MRRF, MTARC2, MTCH1, MTDH, MTHFD1, MTR, MXRA7, MYADM, MYL12A, MYL6, MYO1B, MYO5A, MYO6, MYOF, MYRF, N4BP2, NARS1, NAT10, NBAS, NBEA, NBEAL1, NCEH1, NCKAP5L, NCLN, NCSTN, NDC1, NDUFA10, NDUFA9, NDUFAF4, NDUFS1, NDUFS2, NDUFS3, NDUFV2, NDUFV3, NECTIN3, NEDD4L, NEK7, NEMF, NEO1, NETO2, NFXL1, NHERF1, NIPSNAP1, NISCH, NKRF, NLE1, NNT, NOL10, NOL9, NOP2, NOTCH2, NOTCH3, NPC1, NPEPPS, NPLOC4, NPTN, NRP1, NRP2, NSDHL, NUMB, NUP107, NUP133, NUP155, NUP188, NUP205, NUP210, NUP35, NUP42, NUP58, NUP98, OCLN, OFD1, OPA1, ORMDL2, OSBP, OSBPL11, OSBPL8, OSMR, OTULINL, OXA1L, OXR1, P4HB, PACSIN3, PAFAH1B1, PALD1, PALM2AKAP2, PANX1, PARP16, PBXIP1, PCDH7, PCDH9, PCDHA12, PCDHA4, PCDHAC2, PCDHB2, PCDHGB5, PCK2, PCM1, PCNX3, PCYOX1, PDE3B, PDIA3, PDIA4, PDIA6, PDXDC1, PDZD8, PEX13, PEX5, PFAS, PFKP, PGM1, PGRMC1, PGRMC2, PHB2, PHC2, PIGC, PIGK, PIGO, PIGS, PIGT, PIGU, PIKFYVE, PIN1, PKD2, PKMYT1, PKN2, PLCB1, PLD1, PLD3, PLRG1, PLXNA1, PLXNB2, PMPCB, PNP, PNPLA6, PNPT1, PODXL2, POLDIP2, POLR2B, POM121, POMT1, PON2, POR, PPIA, PPIB, PPP1R15B, PPP6R3, PRAF2, PREB, PRKCA, PRKCD, PRKCI, PRKCQ, PRMT1, PRMT5, PRORP, PRPF19, PRR11, PRRT4, PRXL2A, PSMA3, PSMB5, PSMC1, PSMC2, PSMD1, PSMD2, PSMD3, PSMD4, PSRC1, PTBP1, PTDSS1, PTGES3, PTGR1, PTPN1, PTPN2, PTPN9, PTPRG, PTPRJ, PTRH2, QSOX2, RAB10, RAB11A, RAB11B, RAB11FIP5, RAB13, RAB14, RAB18, RAB1A, RAB1B, RAB21, RAB23, RAB27A, RAB27B, RAB29, RAB2A, RAB34, RAB35, RAB3B, RAB3D, RAB3GAP1, RAB3GAP2, RAB5C, RAB6A, RAB7A, RAB8A, RAB8B, RABL3, RAC1, RACK1, RALGAPA1, RAN, RAP1A, RBSN, RCC1, RCC2, RCN2, RDH10, RDH11, REEP1, REEP2, REEP4, REEP5, REEP6, RER1, RETREG1, RETREG2, RETREG3, RETSAT, RFT1, RHBDD2, RHBDD3, RHBDF2, RHOT2, RIC1, RINT1, RMDN3, RNF149, ROBO1, ROR1, ROR2, RP2, RPL10, RPL12, RPL13, RPL13A, RPL15, RPL18, RPL18A, RPL21, RPL22, RPL23, RPL26, RPL27, RPL27A, RPL28, RPL3, RPL30, RPL32, RPL35A, RPL36AL, RPL37A, RPL38, RPL6, RPL7, RPL7A, RPL8, RPL9, RPN1, RPN2, RPS11, RPS16, RPS18, RPS24, RPS26, RPS27, RPS27A, RPS27L, RPS3, RPS4X, RPS4Y1, RPS6, RPS7, RPS9, RRBP1, RSL1D1, RTN1, RTN3, RTN4, RUNDC1, RUVBL1, S1PR3, SACK1B, SACM1L, SAR1A, SAR1B, SARAF, SCAMP1, SCAMP3, SCAP, SCARB1, SCD, SCD5, SCFD1, SCFD2, SCYL1, SCYL3, SDHA, SEC11A, SEC11C, SEC13, SEC16A, SEC22B, SEC23A, SEC24A, SEC24B, SEC24C, SEC31A, SEC61A1, SEC61B, SEC63, SELENOS, SEMA4C, SEMA6A, SENP2, SERBP1, SERPINH1, SFT2D3, SFXN1, SGMS1, SGPL1, SGTA, SHMT2, SIGMAR1, SLC12A2, SLC12A4, SLC12A6, SLC12A7, SLC12A9, SLC15A4, SLC16A1, SLC16A3, SLC19A1, SLC1A5, SLC20A2, SLC23A2, SLC25A1, SLC25A10, SLC25A11, SLC25A12, SLC25A17, SLC25A22, SLC25A3, SLC25A4, SLC26A11, SLC26A2, SLC27A2, SLC27A4, SLC29A1, SLC2A1, SLC30A1, SLC30A5, SLC30A6, SLC30A7, SLC30A9, SLC33A1, SLC35A2, SLC35B2, SLC35E1, SLC35F2, SLC35F6, SLC38A1, SLC38A2, SLC39A10, SLC39A11, SLC39A14, SLC3A2, SLC41A2, SLC41A3, SLC44A1, SLC47A1, SLC4A2, SLC4A7, SLC5A6, SLC66A2, SLC6A15, SLC6A6, SLC6A8, SLC75A1, SLC7A1, SLC7A11, SLC7A5, SLC9A1, SLCO4C1, SMC2, SMG7, SMO, SMOC1, SMPD2, SMPD4, SMU1, SNAP23, SNAP47, SND1, SNRPD1, SNTB1, SNX14, SNX17, SNX19, SNX27, SNX3, SNX6, SOAT1, SORD, SPAG1, SPCS1, SPCS2, SPCS3, SPECC1L, SPG21, SPINT2, SPTLC1, SPTLC2, SQSTM1, SRC, SREBF1, SREBF2, SRP19, SRP68, SRPRA, SRPRB, SSR1, SSR4, ST7, STAM2, STBD1, STEAP3, STIM1, STIM2, STING1, STIP1, STOM, STRA6, STT3A, STT3B, STUB1, STX10, STX12, STX16, STX18, STX5, STX6, STX7, STX8, STXBP3, SUCO, SUGT1, SUN1, SUN2, SUPT16H, SURF4, SYAP1, SYNE2, TACC1, TAP1, TAP2, TAPT1, TBC1D20, TBC1D22B, TBK1, TBL2, TBL3, TCP1, TECR, TENM3, TEX2, TEX264, TFRC, TGOLN2, THEM6, TIMM44, TM9SF1, TM9SF2, TM9SF3, TM9SF4, TMA7, TMC7, TMCC1, TMCO1, TMCO4, TMED2, TMED8, TMEM106B, TMEM109, TMEM115, TMEM120B, TMEM131, TMEM131L, TMEM147, TMEM160, TMEM161A, TMEM165, TMEM201, TMEM205, TMEM209, TMEM214, TMEM230, TMEM245, TMEM259, TMEM263, TMEM33, TMEM35B, TMEM38B, TMEM41A, TMEM43, TMEM51, TMEM59, TMEM87A, TMEM87B, TMEM9B, TMPO, TMT1A, TMTC3, TMX1, TMX2, TMX3, TMX4, TNFRSF10B, TOMM40, TOR1AIP1, TOR1AIP2, TOR4A, TP53BP2, TP53I11, TRAM1, TRAPPC12, TRAPPC8, TRIM13, TRIM3, TRIM4, TRIM56, TRIM59, TRIP11, TRMT10C, TRPM4, TRPM7, TTC12, TTC17, TTC27, TTC4, TTLL12, TUSC3, TXNL1, TYW1, UBA1, UBE2J1, UBE4A, UBL4A, UBQLN4, UBR5, UBXN4, UBXN8, UCHL1, UFL1, UFSP2, UGGT1, UGT8, UNC5B, UNC5C, UNC93B1, USE1, USP11, USP32, USP33, USP7, UTP15, VAMP3, VAMP7, VANGL1, VANGL2, VAPA, VAPB, VAT1, VDAC2, VDAC3, VEZT, VKORC1L1, VMA12, VMA21, VMA22, VMP1, VPS13A, VPS13B, VPS13C, VPS16, VPS26A, VPS35, VPS45, VPS51, VPS54, VRK2, WDR1, WDR11, WDR18, WDR20, WDR41, WDR43, WDR6, WDR72, WDR75, WFS1, WLS, WWOX, XPO1, XPOT, XPR1, YES1, YIF1A, YIF1B, YIPF3, YIPF5, YKT6, YME1L1, ZC3HAV1, ZDHHC13, ZDHHC17, ZDHHC3, ZDHHC5, ZDHHC7, ZFPL1, ZFYVE27, ZMPSTE24, ZNF691, ZW10

Column: mmc6.xlsx-Prediction_Score_0_5-_788-Human_Protein_name
Caption: Multimedia component 6
Genes (778): A1BG, A1CF, ABCC9, ABCF1, ABLIM3, ABRA, ABRAXAS1, ABTB2, ACAP3, ACCS, ACIN1, ACOX1, ACP3, ACR, ACSS2, ACTG2, ACTL6A, ACTL6B, ACTN3, ACTN4, ACTR1B, ACTR8, ADAM12, ADAMTS13, ADAMTS5, ADCY1, ADCY10, ADCY2, ADCY5, ADGRL1, ADORA2B, ADRB1, ADRM1, AFP, AFTPH, AGGF1, AGO1, AHRR, AHSA1, AKAP14, AKAP6, AKAP7, ALG10B, ALOX12B, ALOX5AP, ALPG, ALPI, ALPL, ALPP, ALS2CL, AMPH, ANAPC11, ANGPTL1, ANK3, ANKRA2, ANKRD1, ANKRD2, ANKRD23, ANKS4B, AP1G2, AP1M2, AP3B2, AP3S2, APBB1IP, APEX2, API5, APMAP, APOBEC3C, APOF, APPBP2, AQP1, AQP3, AQP5, ARAF, ARG1, ARHGAP10, ARHGAP15, ARHGAP26, ARHGAP27, ARHGAP9, ARHGEF11, ARHGEF18, ARID3A, ARIH1, ARL4C, ARL4D, ARL5A, ARL5B, ARSF, ART1, ASS1, ASXL2, ATG4A, ATOH1, ATP2A1, ATP2B1, ATP2B2, ATP4B, ATP6V0E1, ATP6V1G2, ATPAF2, ATRNL1, ATXN10, AVIL, AVPR1A, AZU1, B3GNT2, BANP, BBS4, BCAN, BCL11A, BCL2L14, BCL6B, BEND5, BEND7, BLNK, BMPER, BNC2, BOLL, BORA, BPTF, BRF1, BRK1, BRMS1L, BSN, BTBD2, BTBD3, BTC, C14orf119, C1orf94, C3AR1, C7, CACNA1B, CACNA1C, CACNA1F, CACNA1G, CACNG2, CADPS, CALB1, CALD1, CAMK2B, CAMK2G, CAND2, CAPG, CAPNS2, CARD9, CASP14, CASR, CAST, CATSPERT, CBFA2T2, CBR3, CBS, CBY1, CCDC141, CCDC158, CCDC7, CCDC88C, CCHCR1, CCIN, CCNB3, CCNDBP1, CD101, CD180, CD1A, CD1B, CD1D, CD1E, CD24, CD300LF, CD36, CD3D, CD3G, CD84, CD96, CDC40, CDC42BPA, CDC45, CDCP1, CDH10, CDH11, CDH12, CDH19, CDH23, CDH8, CDHR2, CDK6, CDKN2B, CDKN2C, CDKN2D, CDON, CDY1, CEL, CEMIP, CENPE, CENPU, CEP19, CERS2, CETP, CFAP206, CHD4, CHRM3, CHRNA2, CHRNA3, CHRNB1, CHRND, CHRNE, CHRNG, CHST15, CHST4, CHST9, CIDEA, CKB, CKMT2, CLASP1, CLCN3, CLDN2, CLK2, CLSTN3, CMAS, CMKLR2, CMTM8, CNGA1, CNR1, CNTNAP4, CNTRL, COL14A1, COPS7A, COPS8, COPZ1, COPZ2, COQ6, CORO1A, CORO2A, CORO2B, COX4I1, COX5A, COX6C, CPAMD8, CPNE2, CPXM2, CRABP2, CRHR1, CRLF2, CRNKL1, CROCC, CRYZ, CSE1L, CTF1, CTNNA3, CTNNAL1, CTSE, CUBN, CUL4A, CUL5, CXCR6, CYBB, CYFIP1, CYP11A1, CYP11B1, CYP17A1, CYP19A1, CYP1A2, CYP2C19, CYP2C9, CYP2E1, CYP3A4, DAAM1, DAP3, DBI, DCAF8, DDC, DDR2, DDX1, DDX39A, DDX3Y, DDX4, DDX5, DET1, DGKD, DHH, DHX15, DHX34, DHX36, DIMT1, DIO2, DIP2A, DIXDC1, DMBT1, DMTF1, DMXL2, DNAI1, DNAJB9, DNAJC2, DNASE1, DOCK10, DOCK2, DOCK3, DOCK8, DOCK9, DOK5, DPEP1, DRG2, DSC1, DSCAM, DSCAML1, DSG3, DUOX1, DUSP12, DUSP22, DYNC1I1, DYNC1LI1, DYNC1LI2, DYSF, DZIP1, DZIP3, ECT2, EFCAB6, EFHC1, EHBP1, EHD2, EHD3, EIF2AK1, EIF4A2, ELMO1, ELP2, EMC8, EMC9, EML1, EML3, ENGASE, ENO2, ENO3, ENOPH1, ENTPD1, ENTPD5, EPB42, EPG5, EPHA5, EPHA6, EPHA8, EPHB1, EPHB4, EPHB6, EPHX2, EPM2A, EPM2AIP1, EPPK1, ERCC4, ERMAP, ERP27, ETF1, EVC2, EXOSC9, EYA2, FABP3, FABP4, FAIM2, FAM241B, FANCM, FARP2, FARSA, FBXO2, FBXO25, FBXO32, FBXO34, FBXO4, FBXW2, FBXW5, FBXW8, FCER1A, FCGR3B, FCRL3, FDPS, FERMT3, FFAR2, FGF4, FGF5, FGF6, FICD, FKBP5, FKBP6, FLT1, FMNL2, FNDC5, FPR1, FRMD4B, FSIP2, FZD4, FZD7, FZD9, G6PC1, GABBR1, GABBR2, GABPA, GABRA1, GABRA3, GABRA4, GABRB1, GABRB2, GABRD, GABRG1, GABRR1, GABRR2, GALNT11, GALNT6, GALR1, GATD3, GBP2, GC, GCAT, GCH1, GCNT1, GDA, GDPD2, GEM, GEMIN7, GHSR, GINS4, GIP, GIPC3, GJA8, GLDC, GLOD4, GLP2R, GLRA2, GLRX, GLS2, GLUD2, GNE, GNMT, GOT1, GPLD1, GPR183, GPRASP1, GPRASP2, GPX7, GRAP2, GRIA2, GRID2, GRIK4, GRIK5, GRIN3A, GRIN3B, GRK1, GRM1, GRM2, GRM6, GRM8, GRP, GRPR, GSDME, GSPT2, GSTP1, GTF2H1, GTF2H4, GTF2IRD1, GUCY1A2, GUCY2C, H2AC13, H2AC14, H2AC16, H2AC18, H2AC4, H2BC15, H2BC26, H2BC3, H2BC5, H3-3B, H3-4, H3C14, H3C3, HAAO, HACE1, HACL1, HAT1, HBE1, HBZ, HCRTR1, HDAC11, HDAC8, HECW1, HECW2, HELB, HERC3, HERC6, HIGD1B, HK2, HLA-DPA1, HLA-DQA1, HLA-DQA2, HLA-DRB5, HMBS, HMGCL, HOMER2, HOMER3, HPRT1, HPS1, HRC, HSPB1, HSPH1, HTR1F, HTR2A, HTR2B, HTR2C, HTR3A, HUS1, HUS1B, HYAL2, IARS1, IDH3G, IDO1, IFITM2, IFT140, IFT172, IFT88, IGSF9, IHH, IK, IKBKB, IL17RD, IL18RAP, IL1R2, IL20RB, ILF2, IMP4, INPP1, INPP4A, INPP5B, INPP5K, INSIG2, INSRR, INTS10, INTS11, IP6K2, IQGAP1, IRF2BPL, ITGA1, ITGA10, ITGA11, ITGA2B, ITGA9, ITGAD, ITGAE, ITGB8, ITIH3, ITK, JAM2, JMJD1C, JMJD7-PLA2G4B, KALRN, KANK1, KANSL3, KAT8, KATNA1, KBTBD7, KCNA1, KCNA10, KCNA2, KCNA4, KCNA5, KCNAB2, KCND1, KCNE2, KCNF1, KCNH1, KCNH5, KCNJ1, KCNJ16, KCNJ3, KCNJ6, KCNJ9, KCNK3, KCNMB1, KCNQ1, KCNQ2, KCNV1, KCNV2, KCTD3, KDM6A, KEL, KIAA0232, KIF15, KIF20B, KIF2B, KIF5A, KIRREL3, KIT, KL, KLF7, KLHDC9, KLHL1, KLHL2, KLHL3, KLRG1, KPNA3, KPNA4, KPTN, KRIT1, LAMA4, LARS1, LATS1, LCAT, LCT, LEPR, LIF, LIPF, LMBR1L, LMO7, LMTK2, LPAR3, LRP1B, LRP2BP, LSAMP, LSM10, LSM6, LTB, LTBP4, LTC4S, MACROH2A1, MAFF, MAGEA4, MAML2, MAN1A2, MAN1C1, MAP2K2, MAP3K10, MAP3K12, MAP4K4, MAPK12, MAPK15, MAPK4, MAPKAPK5, MARK4, MAST3, MAT2A, MBD3L1, MBD4, MC2R, MCC, MCHR2, MCM2, MCM6, MEAF6, MED10, MED11, MEOX2, MEP1A, MEP1B, METTL2B, MFNG, MGAT4B, MGP, MGST2, MIA, MICAL2, MICU2, MINDY3, MKRN1, MLLT1, MLST8, MLXIPL, MMAB, MME, MMP11, MMP14, MMP3, MMP7, MMP8, MMRN1, MOS, MPRIP, MRFAP1, MRGPRX2, MRI1, MSH3, MSH5, MSH6, MT-ND2, MT1F, MT1G, MTCP1, MTMR11, MTMR4, MTMR8, MTRR, MTTP, MTX2, MYBL1, MYBPC2, MYH1, MYH2, MYL1, MYL9, MYLK, MYO10, MYO18A, MYO18B, MYO1A, MYO1E, MYO3A, MYO5B, MYO9A, MYO9B, MYOM1, MYOM2, NAA16, NAE1, NAGK, NAGS, NAIP, NAP1L4, NAT8, NCAN, NCAPG, NCBP1, NCF4, NCKAP1, NCKAP5, NCOA7, NCR1, NDOR1, NEBL, NEK8, NELFB, NEURL4, NFE2, NGEF, NIP7, NKIRAS1, NLGN1, NLGN3, NLRP1, NLRP2, NLRP4, NMBR, NMU, NOC2L, NOM1, NOX1, NPB, NPFFR2, NPHS1, NPR1, NQO2, NRAP, NRBP1, NREP, NRSN1, NRXN2, NSMAF, NT5C2, NTRK2, NUAK1, NUDT14, NUDT9, NXF3, NXPH2, OBSCN, OC90, OIP5, OLFM3, OLFM4, OLFML3, OLIG2, OPHN1, OR1G1, PALM2AKAP2, QTGAL, RMDN3, SEPTIN3, SPTSSA, TAMALIN, TENT5C, TRIR, TXLNG, VWA8, ZNG1B

Column: mmc6.xlsx-Prediction_Score_0_7-_111-Human_Protein_name
Caption: Multimedia component 6
Genes (109): A1CF, ABCC9, ABCF1, ACP3, ADAMTS13, ADAMTS5, ADCY1, ADCY10, ADCY5, ALOX12B, ALPI, AQP3, ATOH1, ATP2A1, ATP2B1, ATP2B2, ATP4B, ATP6V0E1, AVPR1A, CACNA1F, CACNA1G, CAND2, CCDC141, CD101, CD36, CDH23, CDHR2, CERS2, CETP, CLCN3, CNTRL, CSE1L, CUL4A, CYBB, CYP1A2, DDR2, DDX1, DMXL2, EFHC1, EMC9, EML1, EPG5, EPHB4, EPPK1, FSIP2, G6PC1, GABBR1, GABBR2, GABRB2, GABRD, GABRR1, GABRR2, GCH1, GDPD2, GPLD1, GRIA2, GRID2, GRIK4, GRIN3A, GRM6, GRM8, GRPR, GUCY2C, HERC3, HRC, HSPH1, HTR3A, IARS1, IFT140, IFT172, IQGAP1, ITGA10, ITGA9, ITGAD, ITGAE, ITIH3, KCNA10, KCNH1, KCNH5, KCNJ16, KL, KLRG1, LATS1, LIF, LMBR1L, LTB, LTBP4, MACROH2A1, MAN1C1, MBD4, MLLT1, MSH5, MTCP1, MTTP, MYO5B, MYOM2, NAT8, NCAPG, NCKAP1, NLGN1, NMU, NOX1, NPFFR2, NPR1, NREP, NTRK2, OIP5, RMDN3, VWA8
